Source: Rummagene, which extracts columns of genes from supplementary tables. Genes are given as human symbols even where the study used another organism, and not in the table's order.

Genes (25): ADGRV1 CACNA1D CDH23 CHD7 COL11A1 COL4A3 COL4A5 CRYM FGFR3 GATA3 LOXHD1 MITF MYH14 MYO15A MYO7A OTOGL RIPOR2 SLC17A8 SLC26A5 STRC TCOF1 TMC2 TMIE TNC TRIOBP
Column: 12881_2019_942_MOESM3_ESM.xls-suppTbale2-Supplementray_Table3_Filtering_results_from_whole_exome_sequencing_for_patient_II_6_using_the_150_genes_panel_from_Table_1
Caption: for each patient were summarized in (Additional file 2: Tables S2 and Additional file **3**)  Additional file 3: Table S3. Filtering results from whole exome sequencing for patient II.6 using the 150 genes panel from Supplementary Table 1

Genes (22): TBC1D24 TCOF1 TECTA TFAP2A TIMM8A TJP2 TMC1 TMC2 TMEM132E TMIE TMPRSS3 TNC TPRN TRIOBP TRMU TSPEAR TYR USH1C USH1G USH2A VCAN WFS1
Column: 12881_2019_942_MOESM1_ESM.xlsx-Sheet1-Unnamed_0
Caption: in the coding regions of the genes. We filtered variants via a list of **1**  Additional file 1: Table S1. List of hearing loss genes used for filtering variants

Genes (21): RMND1 SALL4 SEMA3E SERPINB6 SIX1 SIX5 SLC17A8 SLC19A2 SLC26A4 SLC26A5 SLC29A3 SLC33A1 SLITRK6 SMAD4 SMPX SNAI2 SOX10 STRC SUCLA2 SUCLG1 SYNE4
Column: 12881_2019_942_MOESM1_ESM.xlsx-Sheet1-Unnamed_1
Caption: in the coding regions of the genes. We filtered variants via a list of **1**  Additional file 1: Table S1. List of hearing loss genes used for filtering variants

Genes (21): MYO15A MYO6 MYO7A NARS2 NDP NLRP3 OSBPL2 OTOA OTOF OTOG OTOGL P2RX2 PAX3 PCDH15 PDZD7 PNPT1 POLR1C POLR1D POU3F4 PRPS1 RDX
Column: 12881_2019_942_MOESM1_ESM.xlsx-Sheet1-Unnamed_2
Caption: in the coding regions of the genes. We filtered variants via a list of **1**  Additional file 1: Table S1. List of hearing loss genes used for filtering variants

Genes (20): HOXB1 HSD17B4 ILDR1 KARS1 KCNE1 KCNJ10 KCNQ4 LHFPL5 LOXHD1 LRP2 LRTOMT MANBA MARVELD2 MET MITF MSRB3 MYH14 MYH9 MYO1A MYO3A
Column: 12881_2019_942_MOESM1_ESM.xlsx-Sheet1-Unnamed_3
Caption: in the coding regions of the genes. We filtered variants via a list of **1**  Additional file 1: Table S1. List of hearing loss genes used for filtering variants

Genes (22): EDN3 EDNRB ELMOD3 EPS8 ESPN ESRRB EYA1 EYA4 FGFR3 FOXI1 GATA3 GIPC3 GJB2 GJB6 GPSM2 GRHL2 GRXCR1 GRXCR2 HARS1 HGF HOMER2 RIPOR2
Column: 12881_2019_942_MOESM1_ESM.xlsx-Sheet1-Unnamed_4
Caption: in the coding regions of the genes. We filtered variants via a list of **1**  Additional file 1: Table S1. List of hearing loss genes used for filtering variants

Genes (22): CLRN1 COCH COL11A1 COL11A2 COL2A1 COL4A3 COL4A4 COL4A5 COL4A6 COL9A1 COL9A2 COL9A3 CRYM DCDC2 DIABLO DIAPH1 DIAPH3 DLX5 DSPP GSDME PJVK WHRN
Column: 12881_2019_942_MOESM1_ESM.xlsx-Sheet1-Unnamed_5
Caption: in the coding regions of the genes. We filtered variants via a list of **1**  Additional file 1: Table S1. List of hearing loss genes used for filtering variants

Genes (23): ABHD12 ACTG1 ADCY1 ADGRV1 ALMS1 ANKH ATP6V1B1 BCS1L BDP1 BSND BTD CABP2 CACNA1D CCDC50 CD151 CDH23 CDKN1C CEACAM16 CHD7 CHSY1 CIB2 CLDN14 CLIC5
Column: 12881_2019_942_MOESM1_ESM.xlsx-Sheet1-Unnamed_6
Caption: in the coding regions of the genes. We filtered variants via a list of **1**  Additional file 1: Table S1. List of hearing loss genes used for filtering variants

Genes (23): ACTG1 ALMS1 BSND CDH23 COL11A1 COL4A4 COL4A5 COL9A2 CRYM ESRRB EYA4 FGFR3 MITF MYH14 MYO15A MYO1A MYO7A OTOGL PCDH15 RIPOR2 SLC26A5 STRC TMC2
Column: 12881_2019_942_MOESM2_ESM.xls-suppTbale1-Supplementray_Table2_Filtering_results_from_whole_exome_sequencing_for_patient_II_5_using_the_150_genes_panel_from_Table_1
Caption: 1: Table S1. Possible causative variants for each patient were summarized in (Additional file **2**)  Additional file 2: Table S2. Filtering results from whole exome sequencing for patient II.5 using the 150 genes panel from Supplementary Table 1

Genes (8): ABHD15 EFCAB5 MITF MRC1 MYO15A NSRP1 RPP38 TRPV2
Column: 12881_2019_942_MOESM5_ESM.xls-suppTable4-Supplementray_Table_5_Filtering_results_from_whole_exome_sequencing_for_patient_II_6_showing_only_homozygous_mutations_with_a_MAF_5; 12881_2019_942_MOESM5_ESM.xls-suppTable4-Unnamed_15
Caption: family did not yield additional variants with a MAF < 1% except for TRPV2 (rs7**5**)  Additional file 5: Table S5. Filtering results from whole exome sequencing for patient II.6 showing only homozygous mutations with a MAF < 5%

Genes (9): ABHD15 EFCAB5 MITF MRC1 MYO15A NSRP1 RPP38 TRPV2 ZP3
Column: 12881_2019_942_MOESM4_ESM.xls-suppTable3-Supplementray_Table4_Filtering_results_from_whole_exome_sequencing_for_patient_II_5_showing_only_homozygous_mutations_with_a_MAF_5
Caption: < 1% except for TRPV2 (rs756373391). The latter is a close member of the TRPV**4**  Additional file 4: Table S4. Filtering results from whole exome sequencing for patient II.5 showing only homozygous mutations with a MAF < 5%

Paper: PMC6941291
